Paper: PMC10614071
Source: Rummagene, which extracts columns of genes from supplementary tables. Genes are given as human symbols even where the study used another organism, and not in the table's order.

Column: v319.xml-Table_1-Gene
Genes (21): CYBB GATA2 IFNGR1 IFNGR2 IKBKG IL12B IL12RB1 IL12RB2 IL23R IRF8 ISG15 JAK1 NFKBIA PDCD1 RORC SPPL2A STAT1 TBX21 TYK2 USP18 ZNFX1
